Paper: PMC3407687
Source: Rummagene, which extracts columns of genes from supplementary tables. Genes are given as human symbols even where the study used another organism, and not in the table's order.

Column: v1.xml-Table_6-High_GUILD-ranked_proteins_in_the_Salmonella-human_predicted_interactome
Genes (51): RAB27A, JOSD2, IL1B, SYTL1, CASP5, NRXN1, NXPH2, PYCARD, ZNF644, CARD18, CHAMP1, SYTL3, IL18BP, SHLD2, ERP29, PLA2G4A, NXPH1, HSPA9, IL37, TRAPPC2, PYDC2, SHLD1, CARD8, TYSND1, IL18, MFSD1, CARD6, CAST, CARD16, SYT13, CASP1, IL18R1, TRIM15, AHCYL1, CLIC2, NLRP3, IL36R, IL1R2, EHMT1, TIRAP, NOD2, IL18RAP, IL1A, TRAPPC6B, PLA2G5, NLRP1, NOD1, BORCS6, SEPTIN9, ECI2, AHCYL2
